Paper: PMC11249042
Gene lists read by software from the paper's tables and supplementary files (Rummagene). Names were converted to human gene symbols, whatever the organism studied; row order is not kept.

Column: NIHMS2005209-supplement-4.xlsx-Human_DKD_DEG_Down-genes; NIHMS2005209-supplement-4.xlsx-Human_DKD_DEG_Down-gene
Genes (2102): MTSS1, CHKA, CYC1, OLIG1, FRMD4B, GK5, JKAMP, TAF1D, SAR1B, SLC15A3, MTERF4, ALG5, JAG1, ZNF366, SHC2, MED29, SREK1IP1, COTL1, MCTS1, PXMP2, CAPN2, MAN1A2, DDX42, NUFIP2, SEC14L1, TAF15, CUL5, SNAP23, SLC39A1, ADIPOR2, PPP1R10, TMEM70, FSCN1, RHOA, MT-ATP8, NIBAN2, ITGAM, IER3, SSR4, CLCNKB, LUZP1, CNOT6L, CD99L2, HNRNPC, CCNL2, FAM241A, GGA2, PHYH, CD55, MAF, RECQL, COX7A1, LIPA, CELF2, HSPA1A, ROBO4, AKIRIN1, CRIM1, CSF1R, MANEA, TMEM213, SNRPB2, CTNNAL1, SLC60A1, TNRC6B, GPSM1, MIDEAS, MIMS2, SLC25A5, LY9, TBC1D14, U2SURP, HSBP1, PDE1A, RAB11FIP3, ELF1, PDP2, PHKB, INPP4B, EPM2AIP1, PDE2A, MYCBP2, ZBED11, PPP2R5C, NDUFS1, SND1, ABHD5, ATAD1, BDP1, CCDC8, SNAPC1, MCRIP2, KATNBL1, MAZ, CHURC1, MSN, NDUFB1, SEC23A, SCN1B, SSR1, MT-ND3, CDK6, HSPA5, MACROH2A1, CSRP1, ABCE1, GLO1, FZD7, ZNF358, TCF25, CLINT1, THY1, SEC61A1, COX20, RBM26, CD93, PPP1R15B, CAT, NFIC, CCNG2, MRPS31, SLC25A30, UBALD2, ACOT9, RETREG1, TC2N, TP53INP1, NIPSNAP2, FKBP4, COPS9, RAP1B, ZFHX3, A2M, LYSMD3, KCNE3, PDGFB, RNF145, CCNL1, PLA2R1, ITGAV, SUGT1, SMCHD1, LCORL, PFKFB2, DENND5A, PRKAA2, COL6A1, KNG1, LSM7, RBBP4, DDX5, PTGR2, ZNF331, ZNHIT1, CEP350, MRPS35, TNFRSF1A, AFF1, MGA, RTN3, PRSS35, LTBR, RHBDD1, CORO2B, EPAS1, RDX, CSNK2A1, COPS5, TMEM248, MON2, ALS2CL, CSNK2A2, TIAL1, NNT, CGGBP1, CAPNS1, CASZ1, NINL, RP2, USP2, TOP1, INPPL1, DERL2, SET, KHDRBS3, PSMD14, MTPN, ANXA5, WASHC4, DERA, RAP1GAP2, NUDT3, CD302, ARHGAP31, PIM3, CLPX, UBE2K, PICALM, PEA15, PECAM1, CHMP3, ATP6AP2, NSMCE3, FOS, PCMTD1, DIPK2A, UBA5, KDM2A, CRHBP, TMCO1, DDR2, MT-ND4L, RNASET2, GADD45B, PTGER3, ST6GALNAC3, MLX, RESF1, NR3C1, SHC3, PYHIN1, PLK2, SNX5, CMIP, GALNT1, PACSIN2, SMAD6, DNAJB4, HAGHL, NUMA1, RAI14, S1PR1, CCNB1IP1, GP2, BCL6, USP14, GCA, STK11, CGN, ZNF302, ADAM17, SECISBP2, CYRIB, MTR, ADH5, TRAM1, ARL15, HSPB2, ARHGEF15, RMDN1, COX7B, TMEM150C, DCK, NHSL1, ADD1, PTPN1, RNF19A, DAD1, FOXP1, ADNP, PMM1, SRPRA, IRF2, UBE2W, RND3, RAB1B, WAC, SPG7, MOB1A, GDI2, GPI, USP15, PLPPR1, ZC3H15, TNNI1, PTPRM, IPMK, GNG5, EIF5B, DOCK1, DUSP6, CDC37, IFRD1, TBC1D12, SLC36A4, RIPOR1, TSPYL5, NOTCH2, MDM2, RASSF5, LDLR, STIP1, SRP9, ARFGAP3, JCAD, MDH1, SRSF3, CREBRF, PTEN, SIK3, OBSL1, NUCKS1, GASK1B, SUN1, GPD1L, TNS3, SLC7A7, LMAN1, PFKL, FGD5, OSMR, DGKZ, CRYAB, AGFG1, SELENOW, CLASP2, PPP6R3, SRSF11, LGALS3, CCR1, UPF2, PIK3CA, B4GAT1, CLASP1, GATD3, CEP170, EPC1, CEBPG, GPRIN3, CTSS, SGSM1, NFIA, RNF11, TBC1D15, SHKBP1, PTGS2, CPEB4, KDR, RBM12B, SECTM1, RGS19, RGL2, LMBRD1, ALPK3, SRGAP2, TMEM52B, TMED4, RLF, DPYSL2, KRCC1, MAP4K4, PCK2, FPR3, BASP1, PATZ1, PTPN6, SPRY1, SYT13, SHANK2, P2RY13, HIP1, NOL7, PLXNB1, ARPC5, SLC48A1, NMT1, PRNP, SOX18, CCDC50, LRRFIP1, IQSEC1, UNC13B, ZNF462, POLK, LRRC8C, RNF150, ENPP2, PLA2G15, EHD4, LPL, MOB1B, OGT, MGP, PRKD1, CLCNKA, NIPAL3, PTCD3, NELFE, AMOT, SPARC, ZNF638, CXCL8, EXOC3, ARHGAP5, SREK1, CAPRIN1, SUB1, BIN2, IFNGR1, IRF2BPL, FBXW11, SPPL2B, DENND3, LCOR, ACSL4, FAM193A, FAM111A, ZMYM2, BTBD1, ARAP3, ST6GAL1, GANAB, GNG7, MORF4L2, GSR, RNMT, CDV3, PRRC2B, DEK, MFSD12, TOB1, OAT, MAPRE2, TST, PSMD1, SHMT1, NUDT4, CMTM6, CIAO3, ATP10D, NDRG2, ADCY5, UBE2R2, SEL1L, DOCK10, CHMP1A, TMEM141, TRA2A, MYO1F, FBN1, PRKAR1A, CFL2, MBD2, ATP1B1, TOMM20, MT-CYB, PPP1CB, ENG, DERL1, H1-0, TMT1A, MYL12B, ASPNAT, VLDLR, LYVE1, SSBP3, ASB13, DDX39B, FKBP5, MPZL1, LYRM7, ZMYND8, CACUL1, YTHDF2, TOP2B, SMTNL2, RALGPS2, MINDY2, PLPP3, TMEM263, MFN2, SRGAP2B, DUSP1, CCND3, WBP1L, AGRN, MSL1, PPP2R3A, ACSL6, IMMT, RPP14, EIF2S2, THRAP3, NDRG1, CCN2, MAGT1, BZW1, TKFC, ZNF267, TP53I11, PCYT2, ZC3H13, PEPD, HLA-F, FUS, THBS2, IDH2, SYNRG, ADD3, PTPRO, PIAS2, SC5D, UGP2, RHCG, CSE1L, MT-ATP6, DNAJA2, EPHX2, LPCAT2, CR1, BST1, FAM133B, ERICH1, CELF1, HSBP1L1, LIFR, BORCS7, SDHD, BTNL9, TKT, PLCL1, NUP50, ZBTB38, HDAC5, LAMP1, ATP2B4, MIA3, STAU2, NHLRC2, C3AR1, AP5M1, CAP1, AHCYL1, PRRC2C, AP1G2, TRMT13, PLEKHG3, PRKACB, CLSTN1, GFM1, SNX1, MLXIP, FCHSD2, CHCHD10, ARL6IP5, SRSF10, MIER1, PSEN1, IVNS1ABP, ADGRF5, RAP1GAP, GOLGA8B, MYO3B, RPN1, APLP2, AKAP9, SRSF5, PDPK1, EIF4EBP2, DNAJC3, ANXA7, ACOT11, YWHAH, RTF1, YWHAZ, CDC40, GNB4, PUM1, PALS1, BMP2K, UBXN7, GZF1, TRHDE, CCND1, WWC3, MGAT5, NCOR2, CASK, PTK7, GOLGA3, ABCD3, ATP5PF, HNRNPL, RNF38, LRRC25, YES1, PKIA, BCAT1, SNED1, FBXO21, WIPF3, FABP3, CDC50A, NEBL, CD34, F3, SLMAP, SEMA5B, CLPTM1L, CYBRD1, PLCG2, LRBA, PCM1, TPM3, MAT2A, ACSF2, CREB1, ELOVL5, CWF19L2, TNF, RTCA, FSTL1, DNAJC10, RBFOX2, GPD1, C1D, GNB2, RGS10, DNASE1, AR, FGR, TLR5, VDAC1, ATOX1, ATL2, FBXO11, SF1, EFR3A, ANKRD11, PADI2, CLIC4, SCP2, LILRB1, FOXN3, HDAC1, GNG11, ANK3, TCEAL8, EIF4A2, AHI1, NSMAF, JAML, CMTM4, ACTR3, RNPC3, MT-ND2, NT5DC2, BHLHE41, TSPAN18, GNPTAB, SLC46A3, QPRT, BRD2, PTPRJ, GZMM, GNAS, ERAP2, FLII, EML1, SAMD1, TMX4, PTBP1, SHTN1, NASP, NDUFC2, ANKRA2, MT-CO2, RASA2, NDUFA1, PPP1R12A, SRGAP2C, PTPRQ, TRPM7, TSPAN3, WDFY2, IRF6, NUCB1, IL10RA, USP13, MSI2, BLNK, POLR2A, NAMPT, MGST1, RBM5, SLC2A6, DECR1, KDM5A, WNK1, SIDT2, FAM162A, COL6A3, VSIR, STX12, PGRMC1, ZDHHC20, CIPC, CSRP2, CYB5R4, G3BP1, SMIM10, NAIP, PPP1R9A, ANKRD12, GABRA2, ARHGAP24, LTBP3, LARP1B, ZBTB20, PPP1CC, TMPRSS2, RSRC2, YWHAB, NFASC, PTMS, ITPRID2, STK26, PHACTR4, SETX, NDFIP1, TINAGL1, CSGALNACT2, MRPL36, COL4A1, PER1, PLXNB2, METTL9, CIRSR, SEC62, ANXA4, FBXW7, CYTH1, SHE, SF3B1, LAMB1, RXRA, CASP10, ALG13, TBC1D20, PEAK1, THUMPD1, FMNL3, FAM168B, IGF1R, RIF1, UBL4A, CERS2, UBR4, MTURN, DEFB1, RNPEP, TNS2, MTREX, TBC1D24, APOM, TXNDC12, PJA2, XAF1, UACA, SNRNP70, FUBP3, PVALB, PLEKHO2, ISG20, SNRNP200, KHSRP, IGF2R, OSBPL3, NR4A2, RASSF8, NLRP1, CARD8, TRPM6, NR4A1, TYRO3, TNS1, LILRB5, ARHGAP6, ACAP2, SRPK2, TMF1, OPTN, ROCK1, LILRB2, PSMB2, RNF152, EML4, TMX1, CTSL, KIDINS220, EPB41L2, SRSF7, FGF9, PPM1L, PPP1R14A, ADA2, TSPAN33, JAM3, APH1A, SULT1C2, FGFR3, OSBPL9, FXR1, UTRN, HADHA, CEL, LILRB3, PUM2, ARMCX3, HNRNPM, SEC22B, PKN1, MEF2A, TMEM127, CPT2, SUCO, HEXIM1, BLOC1S6, SEC31A, CCT5, DCHS1, RGS18, SH2D3C, PPP2R2A, RFC1, CERK, F2R, ANKRD9, PREX1, BACH1, MLEC, EIF1B, OSTC, NAGA, STMP1, BANK1, NPHS2, TMEM50B, GNAI3, JAG2, DOCK8, MYLK, PRKDC, PITHD1, WDR33, TNFRSF14, STX16, RAD21, TAOK2, LDHD, TXLNG, SHROOM4, VEPH1, TARS1, GAS6, SVIP, KLF11, SEC24A, MUC15, ATP5F1C, CX3CL1, AKAP5, PRKCB, GSTO1, OXCT1, PDIA5, METRN, TALDO1, TMTC1, PRMT2, TRIM50, CREBBP, EHD3, CAPN1, PHGDH, SCD5, FLI1, MRPL41, SPOCK2, ARAP1, UBE2D1, EIF4B, SLC16A12, TMEM207, H2AX, RBM12, AGPAT4, ACACB, FEZ2, GTF2I, PAIP2, LYN, APBB1IP, XIAP, TLR7, TCF21, CUX1, GIMAP8, ZBTB44, ARHGAP23, PABPN1, DEMA1, COL12A1, LILRA1, CTDSP2, CNTRL, SREBF1, PFDN1, TANK, SLC2A13, GPBP1, CPNE2, NUCLEOLIN, KLK7, WAS, FGF1, TIMP3, CAMK1D, SERBP1, CMTM8, ATG3, BCL2L1, BLCAP, EEF1G, NEK7, PANK1, TMEM238, PPP1R1A, DUSP22, NRGN, FREM1, PTPN18, MRPL34, TNPO1, HS6ST2, SLC12A3, ZC3H7B, TSPAN9, BTBD3, CHL1, MT-CO1, MLLT1, ARHGAP4, PDE10A, FNDC3A, SLC5A3, TENT2, PAFAH1B2, MTRFR, YME1L1, CTSV, PIP4K2A, WARS1, GLCCI1, SNX2, KAT2B, GOLGA2, PREX2, ZDHHC5, SERINC1, PNP, HOGA1, PDXDC1, STARD8, RDH11, AHNAK, RIN2, CKMT1A, RNF166, YBX3, SLC12A1, SYNE2, TMED10, UCHL1, RBPJ, ERGIC1, SOAT1, PLG, CTNNB1, DBT, MBNL2, NCS1, CCAR1, CLSTN3, FYRD1, SHISA3, PDIA3, GLA, HECA, HES1, TRAK2, TM9SF2, TMEM177, SPAG9, GIMAP6, FNBP1, TLR4, JMJD6, SLC43A1, PPARA, KIFC3, ALDH1A1, CALCOCO2, AQR, DYNLT3, PROS1, CNOT8, CREB3L2, CTDSPL, NIBAN3, RAP2C, ACO1, LPP, STAG2, USP24, CANX, BLTP2, EIF3J, FGL2, YAF2, HSP90B1, ACTN4, ZHX3, EDEM2, TGOLN2, FLT1, GNG2, CLTC, ZYX, NFIL3, KPNA4, HNRNPH1, CHORDC1, SULT1A1, GRPEL1, ARRB2, BNIP3L, DOCK9, GDE1, POGZ, AFAP1L1, FAN1, FLNB, HUWE1, INSYN1, CALB1, GIT2, SMIM14, RNF114, DAAM1, CYP26B1, NOAZFP, MAGOH, CMPK1, CD164, PPM1B, GIMAP1, NKRF, GABARAPL1, XPA, CPPED1, CCND2, ADGRL4, IGFBP5, ZNF704, SIRT1, CEBPB, MTIF3, KLF15, ITM2B, KLHL6, LARP7, HDAC2, ADCY7, KLF3, GPBP1L1, ARRDC2, NUP58, UNC50, PBRM1, ID1, PCGF5, KPNA5, TSPYL1, AZGP1, FGFR2, WDR82, TGFBR1, PDS5A, PTBP3, GSAP, SON, CRB2, XPO1, CD46, GTF2A2, MT-CO3, RBP1, PHF11, KLF2, DUSP8, TMEM38B, SETDB2, GCGR, SNX10, AVPI1, NDUFC1, HSPA9, CHPT1, ALDH5A1, SCIMP, NTN4, SLC36A2, CPD, RAPGEF3, YY1, UBE2J1, EIF2A, CD300A, SELENOS, UBE2S, CBX3, MAPRE1, ARHGAP26, PRAM1, FARP1, WAPL, HYOU1, ACAT1, MFAP3L, SLC9A4, ELN, SLCO2B1, MIER2, EGF, STIM2, TMEM170B, ITGB8, NR4A3, PKHD1, PROM2, NAAA, NCBP2, PTPRB, TBL1XR1, LAP3, SAV1, MCCC1, HCK, ANP32E, PDK1, AMD1, LNPEP, FNIP2, MKLN1, NCOA3, MOB4, NARS1, OVOL1, PMP22, TPST2, SERPINA5, FMO2, PARVB, SATB1, ETNK1, PI16, MRC1, FBP1, CTNND1, RMND5A, RGS2, CDKN1B, ZFP36L1, ABCC5, GLS, PSMC4, RSRP1, CHD2, APOL6, RAPH1, PLCE1, COQ8A, MAL2, PAK5, PHC2, PRDX3, ARRDC3, NPR1, MAPK1, SLC9D1, ANKRD10, GALK1, TXNDC5, PDXK, HDAC7, PLBD1, PPIF, ERMP1, LSM6, AGA, ARIH1, RAB10, NBR1, AQP1, KANK1, SULF1, SH3BP1, AZIN1, SLC7A8, ACADSB, RBMS3, ABTB3, ARGLU1, MAP2K2, ANKRD40, TMEM47, MAP3K1, ENPEP, THEM6, GNL3, CD300LF, RNF43, MS4A7, GPAT3, MBTPS1, BROX, LRPPRC, MYO5A, IRS1, ARHGAP45, LARP1, MYOF, PVR, SYK, SH3BP2, SDHA, LBR, MED13L, CASKIN2, LEPROT, CADPS2, TMED7, CPT1A, ADAM10, DNAJC15, CASP4, TMEM220, SRSF4, HHEX, HIBADH, RBM28, HEBP2, TENT5C, CABP1, CALR, ARID1A, PIK3R1, FZD1, POU2AF1, FOSB, DRAM1, ATOSA, POFUT4, MAMDC2, KL, FKBP2, PGAM2, KCNJ10, RBMS1, ARHGAP12, GNAI2, KLF7, ME3, MGAT4A, ORAI2, YTHDF3, TBC1D1, LYST, STK10, SEC22C, BCLAF1, HCLS1, PSMD2, NDNF, GNB1, BDH1, MKNK2, SLC30A1, SLC25A12, PLCG1, MKNK1, ECHDC1, PDGFRB, ATP6V0D2, TLE2, SPRY4, CTNNBIP1, ST3GAL6, SLC27A5, ZFYVE16, ATP8B4, KTN1, AOPEP, TACC1, CENPB, DDX3X, CLIP1, ABHD17C, HNRNPH3, SSUH2, NPY1R, SFRP1, SERINC3, DNAAF9, TMPO, PTGES3, ARPP19, MYRF, USP8, CCDC88A, IER2, ANO10, LAMC3, TBC1D9, ATP5F1B, PIEZO1, SCPEP1, NABP1, NUDT16, VPS13C, GLUL, G6PD, TMED5, TSTD1, TUT4, ADAM9, ATP1B2, ST3GAL1, PROX1, SEC23B, MXD1, COL4A2, CASP1, FZD8, MAT2B, SWAP70, G3BP2, FOLR3, MPC1, PTPRA, CA8, MYO5C, CMYA5, ARHGAP21, ZMYND11, UFL1, MRPL51, LARGE2, NAV2, RGL1, PIK3AP1, MARCKS, NFAT5, UBXN4, UBL3, MCMBP, AARS1, IQCB1, RANBP3L, ZNF326, CYFIP2, MOSMO, TRIB2, VPS36, COPS2, SH3PXD2A, NR2F1, SLC38A2, LUC7L3, SQLE, UBE2G2, NSA2, FADS1, SGMS1, NPHS1, MYCT1, LMO2, AMOTL2, CSDE1, ADGRG1, RABGAP1, NFKBIZ, TEX261, TXNDC15, PINK1, MACF1, EXOC3L2, HS6ST1, LAMB2, MTOR, PPARGC1A, STEAP2, HIPK3, COBLL1, PRDM1, SLC20A1, NELL1, PPIL4, HNRNPF, KBTBD11, ARPC3, SUN2, SLC44A2, CMBL, FAM171A1, BMP4, HDLBP, DYSF, ATP5ME, CLUH, ENY2, OAS1, FRG1, SMAP1, KLHL3, CLIC3, STK40, FBXO9, MDFIC, STK17B, SPPL2A, ATP5MC1, SIRPB1, SLC7A5, SRSF6, DDX3Y, DLAT, CHCHD1, TMEM223, PHF20L1, ITPR1, UBE2H, MSMO1, PLCXD2, AIF1L, MBNL1, PPFIBP1, SYNE1, RER1, SPCS3, SVEP1, POU3F3, AKT1, MRPL20, SEC11C, FYN, CAND1, ITGB5, TIA1, SERPINB1, NR1D2, NPR3, MYADM, LNX1, RIPOR2, ECI2, EMCN, SH3GLB1, ANKH, TGFBI, SLC9A3, NRCAM, EHBP1L1, LMO7, TLNRD1, RBMX, EID1, NISCH, OSTM1, MICAL1, SLC25A4, CAAP1, CCDC146, DNAJB6, FHOD3, AIF1, SOS1, CES2, XRCC5, DVL3, RALB, CAB39, LTBP4, DDX1, DSE, RCSD1, RBM17, ALDH6A1, SKI, SLC2A11, HRG, HAPSTR1, SNX18, IQGAP1, LYSMD2, SSBP4, BICDL1, PLAGL1, RIPPLY1, BAG6, BAG3, MPDZ, RIOK3, MPDU1, ME2, FAT1, HNRNPA2B1, EDNRA, GRK3, TSPAN14, ATP2A2, ISYNA1, ZNF22, VWA8, KMT2C, EFCAB14, CREBZF, SSBP1, ETF1, GPR34, RPAP2, DDX21, IDI1, ZNF292, PLXND1, FN1, FNDC3B, GALNT15, FRMD4A, EIF2AK3, NCSTN, GOT1, SLC16A7, PCF11, ATL3, CEPT1, CD4, HOXB6, CLEC2B, BTK, RAPGEF2, KLHL24, CALHM6, PPM1F, PGAM1, POLR1D, ANK2, HMGB1, SORBS2, KCTD12, SLC4A1, CXCL12, PRXL2A, ORMDL1, MT-ND4, FSAF1, MME, LOX, TMEM37, SMAD7, GAK, SGCB, KRT19, SLC9A9, PTTG1IP, EMB, BUD23, RNF13, EGR1, RUNX1T1, HIPK2, LYPLAL1, DDX17, COMMD8, MX2, DNAJC11, C2CD5, HNRNPUL1, RORA, STARD13, USHBP1, LASP1, TMEM178A, TRIP12, CGNL1, WIPI1, RAB31, A1CF, ALDH1L1, POU2F2, OMA1, STOM, TMEM61, CPSF6, CDH5, CTNNA1, ABI1, DIO2, NCK1, NOTCH3, DAG1, DMXL2, SLC8A1, RAP2A, ITPR2, DCTN3, SPTY2D1, LCP2, RAB30, MAML2, PTH1R, G6PC1, TAPBP, ELF2, TMEM106A, TARDBP, NUMB, SLC39A7, SEL1L3, DAPK1, PLEKHA3, LBH, NRK, PRELID3B, PPP3R1, MT-ND6, PGM3, ATG16L2, SUGCT, ESRRA, OGFRL1, ZNF493, GGCX, SREBF2, LAMP2, CYFIP1, STK38L, ATP1A1, IRS2, EPRS1, PCP4, SCAMP2, DHX36, UBAP2L, VDR, TRIM44, FCRL5, EWSR1, ZSWIM6, ANAPC5, UFM1, UAP1, TNRC6A, MXD4, VEGFA, IQGAP2, ZFAND2A, TFRC, PCBP1, SLFN5, CLCN5, CYLD, RARRES2, CCDC186, TEK, HP1BP3, EPHB4, USP22, PALM, SLC25A23, USP12, BOD1L1, TGFBR3, KLF12, MYL9, AP2B1, ARL1, INSR, ACTR2, PKLR, TBXAS1, HSPG2, ESRRB, BACE1, FAXDC2, IFNGR2, ZNF706, TIMM21, MYL12A, SLC14A1, MYO1G, IFT22, YIPF4, MYD88, CD83, TAF10, TYRP1, SLC35B4, MRPL33, ZNF33B, MS4A1, PLIN5, PRPSAP1, SLC6A8, PPM1K, PIGR, FMN1, PHIP, BIRC2, MMUT, AHR, CPNE8, ZHX1, CCT8, MYO1C, BCAM, IPO7, RHOBTB3, FAM120A, CD48, TMEM208, WNK4, SUCLG1, UMOD, DNAJC8, PHF14, MTCH1, GLYAT, DCAF7, PNN, UBE2M, OCIAD1, ITM2A, RBM33, TMEM204, MAN1A1, ATF7IP, ACSS1, IER5L, RBBP7, CKB, TMOD3, NT5DC1, LIN7C, ARNT2, NDUFS6, DUSP11, GK, VASP, DDIT3, ACVRL1, PPP4R3A, EIF4H, IFNAR1, ACTG1, SUCLG2, PRPF8, TSPAN7, CTDSP1, LTBP2, RPN2, USP3, DTWD1, HADHB, EIF3A, MYO1D, ESM1, NCOA4, ARPC4, LRPAP1, BSND, NUDT6, HNRNPAB, HDAC9, RBBP6, SPAAR, TMEM245, F11, MED8, PRPF40A, KAT6A, SBNO1, NDUFB4, FBXO30, NFIX, RNH1, AKAP13, PPP3CA, CLIC5, PDIA6, MCOLN1, TMEM94, TMEM109, ACSL1, KRR1, MXRA7, PRDX2, TUBE1, TNFAIP2, PRELID1, PDAP1, CFDP1, PPP2R3C, TIMP2, MAL, SELENOF, SH3BGRL, PCMTD2, TRIM28, C6orf62, ITGA11, MYH9, ATXN1, LONP2, SPTBN1, MT-ND5, TGFBR2, GLG1, LRP10, SLC43A2, ZRANB2, FKBP9, EPB41L3, ADGRE2, PRP4K, FZD4, PSMA3, ESRRG, CDC42SE2, FNBP4, OLFM3, ANO6, TRA2B, NOP56, CSKMT, GPC5, LMO4, ALDH7A1, HID1, DDX24, OSER1, FLNA, CNRIP1, CSF1, UPB1, ETV5, DNM2, IL13RA1, ABI3BP, PAFAH1B1, SRRM1, PAM, TCF4, ITGB1, PRPF38A, SLC7A9, PLCB2, ITIH5, MVP, SLC6A6, NPTN, PDE4DIP, DDN, MCEE, GRAMD1B, BMPR1B, EPN2, STT3B, EXOC1, AGTRAP, CALU, PODXL, NIPBL, SPTSSA, TOMM7, TLE5, PLEC, THAP5, NCOA1, ALDH2, KCNMB4, SLC19A2, SH3BP4, DMTF1, WDR26, LPIN1, DSTN, KIAA0930, EIF5, RRAGD, SETD9, SRP68, MRI1, PEAR1, DPP6, SLC44A1, CEP68, MT-ND1, AP1B1, FABP1, COL16A1, HSPA4, DDX6, PPIA, LIMS2, ASH1L, CARMIL1, FBXO3, RALY, JDP2, HNRNPD, PDCD6IP, PBX1, OLFML2A, INO80D, RAB14, FH, PLXDC1, TUBB4B, NEU1, PNPLA2, GGT6, MAP2, DDX18, TM4SF18, WLS, SLC1A5, COPA, MAPK1IP1L, DDT, MAST4, SBDS, PDCD4, LYPLA1, MCFD2, SESN1, ZDHHC7, EGFL7, DGKH, ARF1, ACBD3, FRMD3, PAK2, WASF2, PSMB4, OGDH, PEX1, TMEM72, SCFD1, NDUFV3, ZNF24, TNRC18, DOCK6, NHERF2, STX7, ANXA6, PPP1R14B, MIDN, RUNX1, ANP32A, UTP6, SHPRH, TNFRSF21, CTTN, MEF2D, ZBTB46, CNOT4, ABI3, FRY, SETD7, RPA2, VKORC1L1, P2RY14, PSMD11, HMGCR, HSP90AB1, OTULINL, SERPINA1, EEF1B2, TBX3, SKIL, AGAP1, ERG, TCEAL2, SOST, THOC2, VPS4B, SYNPO, TXNIP, ACIN1, HIPK1, HSD17B12, TTC14, ATP5MC3, TMEM107, NEDD9, XRRA1, CADM1, PTPN12, NKTR, SEMA6D, DYNC1I2, CPEB3, NHLRC3, AUTS2, DUSP9, RYBP, CFAP45, ITGA6, PRSS23, SH3BGRL2, ADORA1, ACOX2, MBP, FBXW2, SLAMF7, ITGA3, VOPP1, SLC12A6, ACER3, ARMH4, CCDC69, CALM1, RHOQ, LILRA2, RNPEPL1, SKAP2, MLLT6, SURF4, SLC18B1, PBLD, JMY, RAPGEF1, TATDN3, EP300, HSPA13, CTSC, ZNF721, BST2, SEMA5A, FECH, EIF4G2, BNIP2, THAP12, TOR1AIP1, EIF1AY, KGD4, EVA1B, SLITRK4, UXS1, CNDP2, ARHGAP30, BCKDHB, ANKRD37, EPS15, COL4A3, SLC15A2, CTBS, AMY2B, TNNT2, P4HB, ATM, RO60, LONRF1, SGIP1, PKP4, MPHOSPH9, SYNCRIP, VTI1B, YIPF6, NEMF, TSC1, HLA-E, NCF2, RBIS, KIAA0319L, CLDND1, PRDM2, NRBP1, LRP6, HSPA12B, H3-3A, SORD, WDR74, TGFB1, IST1, DNAJC19, DR1, SLC39A10, SAT2, DHRS3
